Source: Rummagene, which extracts columns of genes from supplementary tables. Genes are given as human symbols even where the study used another organism, and not in the table's order.

Genes (9): AKT1 CASP3 EGFR ESR1 IL1B MMP9 PTGS2 TNF TP53
Column: v1.xml-Table_3-Name

Genes (15): ACTB ADM AGT AKT1 ALDH3A2 BCL2 BCL2L1 BCL3 BIRC2 C3 C4B CCL11 CCL22 CCL5 CCND1
Column: IID3-14-e70518-s001.docx-0-1

Genes (16): CCR5 CD40 CD74 CD80 CD83 CDKN1A CSF1 CSF2 CSF2RB CSF3 CXCL1 CXCL10 CXCL3 CXCL9 EGFR EGR2
Column: IID3-14-e70518-s001.docx-0-2

Genes (16): F3 F8 FAS FASLG GADD45B GAPDH HPRT1 ICAM1 IFNB1 IFNG IL12B IL1A IL1B IL1R2 IL1RN IL2
Column: IID3-14-e70518-s001.docx-0-3

Genes (15): IL2RA IL4 IL6 IRF1 LTA LTB MAP2K6 MITF MMP9 MYC MYD88 NCOA3 NFKB1 NFKB2 NFKBIA
Column: IID3-14-e70518-s001.docx-0-4

Genes (16): NLRP12 NQO1 NR4A2 PDGFB PLAU PTGS2 REL RELA SELE SELP SNAP25 SOD2 STAT1 STAT3 STAT5B TBP
Column: IID3-14-e70518-s001.docx-0-5

Genes (12): TLR1 TLR2 TLR3 TLR4 TNF TNFRSF1B TNFSF10 TNFSF14 TP53 TRAF2 UBB VCAM1
Column: IID3-14-e70518-s001.docx-0-6

Genes (90): ACTB ADM AGT AKT1 ALDH3A2 BCL2 BCL2L1 BCL3 BIRC2 C3 C4B CCL11 CCL22 CCL5 CCND1 CCR5 CD40 CD74 CD80 CD83 CDKN1A CSF1 CSF2 CSF2RB CSF3 CXCL1 CXCL10 CXCL3 CXCL9 EGFR EGR2 F3 F8 FAS FASLG GADD45B GAPDH HPRT1 ICAM1 IFNB1 IFNG IL12B IL1A IL1B IL1R2 IL1RN IL2 IL2RA IL4 IL6 IRF1 LTA LTB MAP2K6 MITF MMP9 MYC MYD88 NCOA3 NFKB1 NFKB2 NFKBIA NLRP12 NQO1 NR4A2 PDGFB PLAU PTGS2 REL RELA SELE SELP SNAP25 SOD2 STAT1 STAT3 STAT5B TBP TLR1 TLR2 TLR3 TLR4 TNF TNFRSF1B TNFSF10 TNFSF14 TP53 TRAF2 UBB VCAM1
Column: IID3-14-e70518-s001.docx-1-Inflamation_cytokines

Paper: PMC13573318
